Paper: PMC10318461
Source: Rummagene, which extracts columns of genes from supplementary tables. Genes are given as human symbols even where the study used another organism, and not in the table's order.

Column: mmc1.docx-1-Protein
Caption: Supporting information
Genes (8): AKT1 GAPDH LIPE LPL PLIN5 PNPLA2 TH UCP1
